Paper: PMC10951604
Gene lists read by software from the paper's tables and supplementary files (Rummagene). Names were converted to human gene symbols, whatever the organism studied; row order is not kept.

Column: mmc1.docx-7-CVDs-related_targets
Genes (12): BECN1, CCL2, HSPA5, IL10, INSR, LDLR, MAP1LC3B, PIK3C3, PTGS2, SIGMAR1, SLC2A3, SOD3

Column: mmc1.docx-8-CVDs-related_targets
Genes (13): BECN1, CASP3, CCL2, HSPA5, IL10, INSR, LDLR, MAP1LC3B, PIK3C3, PTGS2, SIGMAR1, SLC2A3, SOD3
